Paper: PMC9160008
Gene lists read by software from the paper's tables and supplementary files (Rummagene). Names were converted to human gene symbols, whatever the organism studied; row order is not kept.

Column: 41467_2022_30756_MOESM4_ESM.xlsx-S1c-Gene_Name
Genes (32): GABRA1 GABRA2 GABRA3 GABRA4 GABRA5 GABRA6 GABRB1 GABRB2 GABRB3 GABRD GABRE GABRG1 GABRG2 GABRG3 GABRP GABRQ GABRR1 GABRR2 GABRR3 GAD2 GPHN GRIA1 GRIA2 GRIA3 GRIA4 GRIN1 GRIN2A GRIN2B GRIN2C GRIN2D GRIN3A GRIN3B
